Paper: PMC10138213
Source: Rummagene, which extracts columns of genes from supplementary tables. Genes are given as human symbols even where the study used another organism, and not in the table's order.

Column: pbio.3002038.s005.xlsx-COMBO_GSK126_intersection_at_le-gene_name
Caption: lost at promoter sequences in response to EZH2 inhibition (Figs 2F and S2A and **S1 Table**)  List of 2,258 genes identified as genes who lost H3K27me3 in response to EZH2i (PRC2 target genes).(XLSX)  Click here for additional data file
Genes (2235): TMSB15A, SP7, WDR49, ELN, KCP, CRNKL1, OR5AC2, WFDC6, SCGB2A1, ZNRF4, TRAPPC3L, ZNF746, DEFB112, RDH8, VWA5B1, CCDC39, NRTN, UNC5C, WEE2, NXPH1, HTR3B, FAM174B, LIMCH1, TIGIT, EPHA10, SMIM24, ITIH1, SYCE1L, SIX3, SPTB, PLA2G2A, CSF2RB, ISOC1, SGIP1, BICDL1, TFR2, HLA-G, RALYL, SUPT20HL2, LONRF2, FXYD7, PTGER1, OR5A2, CD34, CELF6, MOGAT1, ODF2L, NAALAD2, NDRG2, GABRA2, FUT3, GREB1, GRIN3B, IFT172, NRG2, FASTKD2, OR1F1, FRMPD3, KCNC4, TUBA8, EXOC3L4, LEPR, GAS2, ZBTB7C, PLA2G5, WDR24, NLRP7, KRT79, GRIA4, SEC11C, ACTR5, PAK3, RHEX, CLIC5, FAM13C, KREMEN2, RALB, PNPLA1, TSC22D3, BRINP3, FCRL6, MYOD1, OR10G3, CCL3L1, MAGI2, ZNF470, CEACAM20, ZNF467, OR52B2, SLC2A14, IZUMO1R, RGPD8, FSCN2, ZMAT4, CD40LG, CYP4A11, RHCE, CLEC1B, SLC5A5, SLC22A31, DHX37, PRSS16, ATP1A4, CD300E, DNAH6, KRT26, DMRT1, ZBTB40, HLF, YPEL4, KRTAP21-1, OLFM1, TMCC2, TAFA2, ZFP92, ALOX12B, OR6T1, RASGEF1C, MGAT4A, MT3, TRAF7, BCL2, RAB39A, VPREB1, CCR2, LILRB5, MAD2L2, ARG1, MRGPRX2, TM9SF4, MAN1C1, H2BW1, MATK, SCUBE3, SPINT3, EDDM3A, EGR3, FAM171A2, ZAP70, RIPOR2, FUT6, NYAP2, MDFI, C8orf48, KRT85, ALKAL2, VPS41, KRTAP5-4, IL2RB, COLQ, ADAM11, DNAH8, CASR, NR5A2, ZNF354A, SPIB, PRTG, AVPR1B, LECT2, SKAP1, TRIM67, CRACR2B, FOXL2, TPRX1, RCSD1, CLDN18, ZFHX3, SCML4, MUC16, LSP1, RAMP2, CLEC4F, CYP27B1, MMD, BPIFB1, RACK1, CDCA7, RNF212B, TMC4, PURG, CDH26, DTNBP1, ATP6V0D2, MAST1, IGLL5, CCDC27, SMARCA5, SLC22A8, CCL18, RXYLT1, BPIFB2, LPO, ANO3, ASCL4, FMO4, DEFB121, CSH1, NRN1, RIMKLB, PGBD2, FGR, POMC, DSP, PACSIN1, HES6, CD86, SLC6A19, SCYL3, FOXS1, CLDN3, ANO2, EPB42, EN1, CH25H, SIGLEC9, BRSK2, CTXN3, DLEU7, ABR, VILL, CYP19A1, PLCB2, OR8B8, TNMD, ARHGAP9, SOCS2, LILRB1, FBN3, CCDC42, MAP3K19, COL4A4, POGK, OR1E2, CD2, BMPER, RTL8C, HMCN2, SLC1A3, CRYBB1, NTRK2, PDE4A, OR7A17, PTPRT, FAM117A, MPP1, TRIM62, XKR6, ACP4, DDC, TGM7, CYP2R1, UNC5A, NPHP3, COL8A2, OR13F1, GPR137B, ITLN2, OR2A2, RYR1, DEFB118, MTTP, TUB, IFNL4, GDF2, MINAR2, ANGPT4, UNC45B, CHCHD3, STON2, IKZF3, SCYGR5, SMCO3, C14orf39, ANKRD36, SAMD11, OR6B1, NLRP3, KIAA1755, LINGO4, SCN4B, SLITRK3, SHTN1, CD5, ICOS, TLX3, RBP7, NEURL3, KLK7, SNCAIP, CYP4X1, POM121L2, ALMS1, PAX3, IRS2, ZNF317, GCOM1, TRABD2B, FGF14, HES2, SLCO5A1, OR7A5, SLC19A3, TEKT4, ATOH7, SNX22, NUP210L, GLOD5, ZMYND15, FAT3, POU4F1, CDC7, BHLHE41, FAM124A, TMEM121, PAGE4, FGF13, DPYSL2, CD300C, MAGED2, CFAP43, UMOD, FLT1, SVOPL, TRIM29, CSH2, GPR6, CD200, CACNA1G, ZDHHC22, GADD45G, EGFL7, ACOT11, APC2, CCDC170, GRXCR1, SLC10A1, A1CF, RTL6, POU4F3, MEX3B, HTR3E, PRG2, GJB2, C16orf89, RNASE9, CADPS, CMTR2, ENPEP, SLC36A2, PITX3, KRT24, PDZD2, WFDC5, C19orf81, RD3, RBM11, ARHGEF1, RBP3, ALK, TNPO1, BCL11B, SLC2A4, LHX2, MYBPC1, RFLNA, C4BPA, ZEB2, RAB11FIP4, SP6, CST6, DIPK1A, NCALD, CNEP1R1, MTUS2, CACNA1C, ETS1, KCNH6, VIP, GPR33, NPNT, ARHGEF7, RASAL3, OTUD7A, BPI, KALRN, CD247, FREM3, ABCB1, GAB3, ARHGAP6, F11, IFNA4, SDK1, ASRGL1, FPR1, RCAN2, SFTPB, TIGD2, ZNF415, SAMTOR, RFPL4A, LPIN1, TNP1, KRTAP25-1, PPP1R17, KLK6, CXCL16, TDRD12, PRSS33, CFAP221, ANKFN1, TMPRSS6, SLC9A4, GPC3, RBBP8NL, OR3A2, RAP1GAP2, MARVELD3, HHATL, ZNF518B, NLE1, SCN1A, LIPI, SRSF8, ELOVL2, LIN7A, PPP2R2B, CPA3, BAIAP3, KCNAB1, CT45A10, PALD1, XAGE3, DTX4, SCN2B, EBF3, LDB2, PPFIBP2, CIMIP4, OR4E1, MCTP1, GPR15LG, CYP2A13, CCSER1, NUBPL, TECTA, FPR2, MMP9, MAP3K1, S100A7, TAMM41, KRT74, PDRG1, HYDIN, LRRC2, TNN, GRIP1, RPGRIP1, TSPEAR, CPN2, CEP128, PDX1, BRD3, TMPRSS2, ANK1, ALPL, FAM78A, HTRA3, FBXW12, TBR1, SNAP91, MYB, MANEAL, CIMIP7, C2orf80, KLK8, FCER2, EEF1D, A4GALT, FAHD2B, PCDH11X, DEFB114, SLC15A3, SPMIP9, TMEM72, PROK2, MRAP2, RBM19, TM6SF1, PCK1, DPP10, CLRN2, ZNF19, CFAP73, IL36RN, FGF6, PPP2CB, WFDC8, FMO1, KL, PPFIA2, MUC3A, SLC15A1, OR2Z1, CD74, PNMT, PTH, PAPPA, TTC9B, CRYM, MC2R, SEC14L5, UCN3, EIF4E3, LGALS13, CLEC12A, C1QB, SULF1, FBXO40, CST7, TCAIM, OCM2, ESR1, TAF4B, CYP11A1, NOBOX, ENTPD1, ADAP2, CTTNBP2, ZSCAN5B, TRIM63, ZHX2, ZP2, LILRA4, ITGAD, ATP1B4, GHRHR, TAB3, CRBN, RYR2, PRODH2, OR2A12, KRTAP5-11, PMIS2, VWCE, LIN28B, JAKMIP1, PVALB, ESRRA, ATOH8, WNT4, RPS15A, CREB5, DNAJC22, XKR4, FAM20A, PHACTR1, BDH1, TNFSF9, ASB8, ANTXRL, MPP2, PROM1, CYP8B1, EFCAB3, SLC22A12, CD300LB, STX17, MYH7, EBF2, FRY, DIRAS3, OR10P1, IFNA16, OR2C1, SNCB, SNX12, ISLR2, RETN, GOLGA7B, CCDC85A, DRC11, CBLN1, GABRB2, MYF5, KRTAP24-1, EBNA1BP2, MLYCD, SLC39A11, TAS2R40, SCYGR7, INSR, XAGE5, NHSL2, PAK1, BCOR, TNFRSF13C, SLC6A1, SYT8, BEX1, ANKRD6, NCMAP, LPL, CAMTA1, SLC25A48, C1QTNF5, PPL, KRTAP5-8, PRR5L, PPIAL4D, HR, CLRN1, KCNJ3, ODAM, SORCS1, PLP1, DACT1, TAS2R7, PRKG2, SERPING1, OTOA, DMRTC2, NCOA6, HOXC13, FAM149A, GCA, AATF, CLN6, PIEZO2, C20orf202, SHISAL2A, RGS9, ACAN, DYNLL2, INSRR, RAB31, ANKRD62, ANKRD55, ARHGDIA, CACNB2, CLPS, UNC93A, ATP8B2, BTG3, NEURL1B, TREM1, TMOD1, KSR1, ZNF667, FOXI3, CNTN3, B4GALNT2, SBK1, DEFA5, BANF2, IGDCC3, RNASE1, OBP2B, DEFB134, VWA3B, ROPN1B, NCAN, NPR3, IGSF9B, LYPD6B, VRTN, BPIFB4, CAPN8, TMEM202, ZCCHC12, IL2RA, NFATC4, TP53I11, PCP4L1, TESMIN, PSMA8, BEX4, BHMT, CERS3, LALBA, AARD, CADM2, ENPP2, ANKRD44, PTPRN, BTNL2, ASPHD2, GRAMD1B, PID1, NSG1, DCXR, NANOGNB, GNG5B, HVCN1, FAM151A, LENG9, IFNA6, C13orf42, KREMEN1, PRKCB, KRTAP11-1, PDCD1, PGF, VIPR1, PABPC3, COX6B1, PITX2, LILRA6, IFNA21, KIRREL1, MSRB3, ADCY8, EVX1, GOLGA6L2, SLC6A15, ART5, TTC6, MEGF11, ENPP7, PRELP, TMEM260, PALM2AKAP2, AXIN2, CTNND2, IL17A, FAAP100, BLNK, CXXC4, ACSM1, CLDN10, KIF1A, METTL22, GPR160, MYMK, IL11, LRRC32, SALL3, MAGEH1, KCNK18, PLAAT1, PGC, ZNF512, MYEF2, LGALS14, CACNA1S, SLC44A3, RTCB, MED7, HSD17B12, HOXD13, MIOX, PRAME, PINX1, TMEM100, TMEM266, DUSP26, IRAG2, SLC29A4, FOXN1, RGS22, RASGRP1, FOS, GABRD, SCUBE1, MYH14, SPMIP7, MRPS22, LRRC74A, PGA5, GRM1, CEACAM21, OPALIN, FYB2, GABRG3, SLC13A5, SST, RNF152, PRF1, NSUN7, INSIG2, IL17F, VDR, CLDN7, ELAVL2, ADGRE1, COXFA4L2, SLITRK4, PCDH1, KAZN, FOXL3, SLC5A7, TMEM275, GPHB5, TRPM3, MUC15, GATA6, SLN, DISC1, SPIC, PKD1L3, FOXP2, RNASE6, LRRC36, PRR5, FEZ1, TMEM63C, ADA2, ARHGAP25, SLC17A3, BCAS1, ZIM3, CRYGA, GPR162, RNF17, DCHS2, EVI5L, RAD21, RIT2, TMEM37, HTR1F, DOK7, IL36G, VAV1, CNTN5, SMAD9, DEFB126, SLC12A1, RPL37, HTR1D, PSD, S100B, HLA-F, MRGPRX1, NDRG4, RTL1, BEAN1, G6PC2, TMPRSS15, TBC1D1, COL4A3, ARFGEF3, ESRRG, KRTAP5-6, TRH, KIRREL2, POU3F2, DYNAP, CLDN17, WNT5B, RBFOX3, MGAM2, CD3E, SPANXN5, HSF2, UNC13A, RIPOR3, CLEC17A, OR12D2, CBX2, DUSP15, CC2D2B, PTH1R, CDC14C, CIROZ, GLS2, INKA2, PPARA, KRABD1, TMEM125, HIC1, CFAP65, HTR1A, ADCY4, EGR2, NOL4, SIGLECL1, GLT6D1, ITIH6, COL22A1, GHRH, TC2N, PLXNC1, SRXN1, SDR9C7, CRTAC1, GSTA1, AQP9, ITGAM, TAFA4, OR10X1, AK7, PHOSPHO1, PKDCC, WIF1, OR5H14, OR1G1, FRMD7, HLA-DOA, JAM2, SHC2, ART1, WDR41, ST8SIA2, SGK1, HOXD12, COL19A1, ADAP1, GPM6B, OVCH1, HGD, CALCB, RIPK3, CTNNBL1, SCGB2A2, FOXL2NB, CHD6, CSF1, CBY2, SMIM21, ADAM33, MEIKIN, HELB, VSX2, SPATA31H1, PIWIL3, PLCL1, MCOLN2, KANK4, ARMH4, KCNMB4, DMGDH, CPNE9, HTR3C, CSF3R, ASCL2, NOS2, SPPL2C, MYZAP, RNASE8, LILRB3, LRAT, FAM169A, R3HDML, UPK2, ATP8B4, SVOP, SAMD3, NFATC1, SP5, SGCG, DLGAP1, TCF21, TSPAN4, SSX3, IKZF1, FAM178B, CALM3, ITIH2, PGA3, SYT5, APLNR, CCL16, PCSK2, NCR2, NR2E1, EPN3, PRKAR2B, GLI1, SHE, PRKACG, HS3ST4, NEK10, GPR142, OR8D4, GFRAL, ADGRE2, SMIM47, C10orf71, PRAMEF12, HOXC11, OPA3, GNAS, PCSK6, HES7, HOXD10, COL14A1, TRPM1, XYLT1, C5orf58, SLC7A3, B3GALT4, RAB6C, SLC16A10, EYA2, CD6, DZIP1, CEP112, CCL21, TEX36, DDO, AKAIN1, MYCN, ST8SIA6, GSTP1, CACNA2D2, CMKLR1, TOX2, PEBP4, IQCF6, GATA1, ADAMTS10, EGLN3, KCNJ10, AZGP1, UNC13C, SLC17A6, PDE11A, GDA, ZSCAN4, TRPC6, SLIT1, STC1, FNDC4, LRMDA, OR2T4, CACNA2D1, NKAIN1, CACNG3, OR2G2, KCNT1, DUOXA1, SAYSD1, TNXB, NXPH3, PSMB4, ANGEL1, FAM163A, GPR4, CDH13, HLA-DPB1, ELAVL3, CPAMD8, TMC2, IDH3B, MOG, SAMSN1, SYNDIG1, C9orf57, PPEF2, EIF4E1B, PARP8, HTR6, ST8SIA1, PGAP4, MYT1, B4GALNT4, EFEMP1, IFITM10, RGS8, ANXA13, PPIH, ADA, RAI2, CPXM1, OR2AG2, PAX5, HRG, NGB, MRGPRX3, INPP4B, NOS3, HEMGN, H2AJ, DUOXA2, UBE2G2, IL17RD, KRTAP19-8, LOXHD1, STK33, AQP12B, SPAG17, CALB2, THEM5, NHLH2, YPEL2, TMEM121B, NMUR1, CDK18, CRHR1, CFAP74, IDH3G, P2RY1, SERINC2, GUCY1A1, A2ML1, PRRC1, MAPRE2, RNASE2, OR5I1, SMARCD3, GNG4, CNTNAP2, AHSP, GPRIN2, PLAG1, ZNHIT3, LPA, NKX2-8, KIF26B, C2CD4A, GH1, MAL, CXCL13, LGALS12, ERICH3, TENT5C, RASAL1, CX3CR1, PADI2, TERB2, VAV3, KCTD19, TGFBI, DPYS, CEP162, OR5AU1, MUC20, BBS2, SYT7, TMEM150C, CACNA2D4, P4HB, RUNX1T1, OSTM1, DENND2C, NKX1-1, JPH4, IGDCC4, FSCN3, ACTL6B, OR3A3, MUC4, BEST2, HPCAL4, CRTAM, SORCS2, CLEC4G, NRG1, VAX2, ADM2, NPPC, TACC1, AP5B1, TRIM15, GALP, GALNT15, SLC8A3, FLI1, ADRA2B, TNIP3, RORA, BSPH1, FTCDNL1, RTL5, HOOK1, SYT14, HSPA12B, VGF, TMEM213, ZNF275, DNAI7, COL9A1, CFC1, IQSEC2, NUDT11, ALPG, CLYBL, FGF12, ACCSL, TMC3, MYT1L, SLC12A5, IMPG1, KCTD16, HNRNPA0, ATP12A, SMIM10L2B, EGFL6, MFRP, RASSF7, OTOG, CNGA3, PIAS3, ICAM5, CSGALNACT1, ADGRD1, CARD14, GABRB3, GOLGA6D, NEB, ABAT, PRKD1, CHRNA4, ASB10, NLRP11, RFPL1, POU2F3, GFI1B, CECR2, FOXG1, ALDH1L1, ZNF354B, GPR85, QRFPR, DLK1, KLK12, TMEM255A, OR1N1, GLT1D1, CC2D2A, RAB3IL1, CFAP100, ADARB2, CSMD3, ADGRG2, CD300LG, FRMPD4, SPATS1, MON1B, FYRD1, TRPA1, WBP2NL, P3H3, KLF13, SLIT3, TMEM54, PRUNE2, CACNG7, ARHGEF15, EFHD1, CAMK4, C2CD4B, TIPE3, LMO1, ATF3, NKX2-5, TNFRSF8, SQLE, HK3, BTBD10, GH2, CORIN, PNMA2, ARHGEF4, SLC5A1, ZBP1, KCNN3, KIAA0319, KRTAP5-7, GDF3, MPP3, OR6S1, APOBEC1, REM1, SLC10A2, MRGPRX4, NEUROD6, ZMYM1, HOXB8, MFAP3L, IQUB, TMEM176A, DLC1, HAPLN4, DCHS1, LMO3, PRRX2, IFNL3, CNDP1, RCOR2, DPYSL4, CELF2, KCNQ2, GYPA, DMRT3, ECE2, GPM6A, ABCB11, CAMK2A, BCAN, FXYD2, SLC22A6, OR4F6, VSTM2L, ESPN, HAS1, CXXC5, SEPTIN8, THOC3, CYYR1, ATXN7L2, SMIM36, DAGLA, PRAMEF19, QDPR, ADGRE3, JAKMIP3, SLC5A10, SLC17A4, PGA4, EMID1, C1QTNF7, DMD, SPATA31F1, SPACA5B, KCNK2, BCL11A, GJB6, SPINK8, BSPRY, BEGAIN, MGAT5B, SCYGR6, UGGT2, ASZ1, FOXA1, CARD11, SMTNL2, TMEM190, B3GNT4, CXCR5, BPIFC, GRM4, HSD11B2, GYPC, RRAGD, SULT2A1, CD3D, OCLN, ADAMTS14, CPB2, PRSS2, MSGN1, RNF39, ACVR1C, TUBB4A, SLC17A7, POTEE, CASZ1, RDH12, MID1, FIGLA, SORCS3, IGFL2, FAM184A, CBFA2T3, DAPL1, ZNF343, OR2AT4, ADCY5, NOTCH4, RUNDC3B, SUSD5, OLFM2, DEFB132, SIGLEC5, FFAR3, GBA3, PDE10A, SLC35F4, CCKBR, ASIC4, PLA2G2C, CCM2L, DCDC1, S100A12, ADD2, VPS52, PDE2A, RUFY4, AKAP6, MROH5, LBHD2, LRRC18, ZNF98, IL21R, DENND2D, RPS6KA2, C19orf38, TFEC, KCNK10, VENTX, ACTC1, PLVAP, MAST4, NRROS, SLC17A8, TMPRSS4, PHOX2A, GFRA4, ADGRB3, ITIH5, CD177, PLIN5, CFTR, FMOD, CDK8, FGFRL1, GRIK4, SLC22A7, VAPA, OR7G3, PDE7A, GPR150, RPS18, TRIM50, DUSP23, PTPRB, CLPSL1, IL38, RADX, CSHL1, GPX5, EFCC1, DNAH17, DDI1, OASL, DNAJC24, CHCHD2, FSTL4, LCN15, SSPN, ZNF862, SAA1, TDRD5, OR5K4, NFASC, ILDR1, TBC1D21, RBM17, PIP5K1B, ADGRA1, SNX32, EHD3, SCAND3, EYA1, SLCO2B1, ANK2, IQSEC3, TESC, SYNDIG1L, EPHX2, SIX6, PRLR, S1PR1, SLC30A8, METRNL, SUN2, TJP3, CRYBA4, KCNH3, DLX6, TAGAP, ITLN1, CWF19L2, FBXL16, SCG3, FAT2, SCNN1B, MYO7A, AKT3, BMP4, MMP23B, AQP12A, APBA1, AIPL1, APOL4, SPRR2D, DOCK3, KLF14, GATA3, CCL14, NRXN1, PPARGC1A, IGSF5, EBF4, ID4, CLUL1, PAX1, COL11A1, CPB1, MAPT, WNK2, LACTBL1, NR1H4, RGSL1, TPH1, DISP3, NTNG2, GABRP, COX6A2, DYSF, UTF1, LRRK2, CD14, MROH9, DNAJC5B, ETV5, EPPK1, OR7G2, C3orf80, NKD2, NKX6-3, MECOM, AKNAD1, BDKRB2, OR2T27, LHX9, CSPG5, MPPED1, PIGX, TRIM31, KCNG1, ARHGEF18, NOD2, GYS2, PRSS50, MIER3, C1QTNF2, NCR1, PRKCG, CNPY1, FAM219A, INTS12, IL19, TMCO5A, KCNMB1, PDGFA, ARSG, GPR15, NLRP12, OOSP3, FOXO1, JPT1, SNED1, CACNA1A, HAVCR1, EDARADD, GAGE2A, NPVF, BRS3, SSU72L2, RDH16, FADS6, PPP1R3A, RBM20, LSR, DDX4, ITPRID1, CTCFL, ALPI, DLX5, AIF1L, ATG14, ATP1A2, C16orf82, TMEM130, PLG, NLRP2, AMMECR1, ZPBP, OR5BS1, KLK9, PRRX1, RERG, LMO2, CIITA, FGFBP2, RTP2, TLX2, GSG1L, ADAMTS20, FRMPD1, FNDC1, SATB1, SNAI3, CATSPERZ, TMED9, GALNTL5, GASK1B, GRIN2B, ABCC8, SOWAHA, PRR5-ARHGAP8, IL17REL, BARHL2, PDE3A, ELSPBP1, GUCY1A2, HOXB6, HORMAD2, TAC4, PNOC, ADCYAP1R1, UNC79, RNASEL, FAM240A, NT5C2, CNDP2, MSMB, NHLRC4, B3GAT2, CCDC184, DUOX1, FAM163B, DBH, PDGFD, TRIM72, SYNE1, IFNA5, TUBA4A, PIPOX, LRRC75A, TMOD2, BTNL9, CSMD2, GPRC6A, CPNE4, RTBDN, KRT78, ST8SIA4, TMEM177, ATP6V0A4, DEFB113, CYP4F2, HNF4A, GCKR, TSPAN31, RAG1, ASPG, HEXB, TTYH1, S1PR5, ZNF175, GAPT, DLG3, TRIM40, FGA, BCDIN3D, LINGO1, COBLL1, KRTAP13-3, KLK5, ASXL3, RTEL1, GPR32, TMEM200A, ZNF610, GRTP1, TIFAB, RBM28, AIM2, RGS7, ZDHHC11, LYZL6, ELANE, KIF4B, NFATC2, AMN, ANO5, OR4K13, IL1R2, MDGA1, KRTDAP, LRRC4C, COL20A1, MED12L, EVX2, LRTM2, FGD5, TPPP2, ADIPOQ, DDX52, MAGEB4, CIBAR1, TERF1, TFCP2L1, SAMD14, RBMXL2, PROK1, CNGB1, NEFH, SLC38A11, OTOF, TREML1, CD300LF, CEP295, TAL1, LAMA1, GATA2, ZDHHC13, CGA, NRIP3, CXCL14, ALDOB, FAM135B, PARP6, ACSBG1, PTP4A3, FIGNL1, DNTT, FRMD4B, ABHD16B, CFAP61, CASQ1, KLHL32, CDH3, BARHL1, CDC37, NELL2, OR2F1, PPP1R1B, RUNX3, TOP1MT, SLC40A1, CDC42EP5, IL1RN, SLC7A7, COL1A1, TNS1, ACTN2, TEKT1, OTOS, YIF1A, COL5A3, PTPRU, GABRG1, CNTNAP5, LRRC4B, IFITM3, RNASE7, KLF15, SH3GL2, NPAS3, ZNF558, ITPRIPL1, ADCK2, COL26A1, PIK3CG, AICDA, WFDC13, TTLL11, CLPSL2, MYLIP, DRC11L, FYCO1, OVOL1, CHI3L1, CELF4, TTC39A, HLA-DRA, PIK3AP1, TLL2, PRSS56, PLCG2, CAVIN3, WNT11, IDS, GATA4, GAS7, TREML4, RRAD, GCSAML, TMTC1, VWA3A, FCRL4, STMN3, HLA-DMB, KRTAP13-4, PM20D1, RAP1GAP, DUSP8, ZNF280B, FRMD1, BRI3BP, SEC14L3, CDH23, TYR, ASIC2, RPH3A, ST3GAL5, SSX5, EIF5AL1, OR2I1, WFDC1, SPP1, NIPA1, CACNB4, OR12D3, CRACD, PRR33, NLGN4X, KCNK16, PIGQ, PIP, GLP1R, SLC16A6, CLEC4D, RAPGEF4, SLC26A4, VGLL4, CABP1, TG, TLR5, PCYT1B, AVP, CLVS2, FBXO41, DCLK1, MCF2L, LYPD4, C3, KRTAP5-2, CHRNA3, OAT, FGFR2, MAFA, ROPN1, C4orf50, SFMBT2, SCP2D1, ATP6V1B2, CTNNA3, SIGLEC10, HMGN5, PLAC9, HOXD9, SLC27A2, UBD, FFAR2, ERG, E2F3, IGFBP5, CPLX2, TTLL9, IFNG, DNAJC11, CHRM1, TDRD7, MYOZ3, A2M, TLR7, FAM167A, GMPR, RNF175, OR5K3, KRTAP5-5, LYZL1, SRCIN1, GJB1, KRT84, KCNG4, SLC5A4, WIPF3, LITAF, AFF3, GNAL, EMX2, CLEC2B, SLITRK2, CPNE5, ENTHD1, C1orf210, AMPH, HS1BP3, POU3F1, USH1C, RGS6, PLXDC1, FZD7, CCDC3, SOX5, OR5V1, ZBTB46, GATM, ACTG1, OR8A1, DYNC1I1, POU2F2, GALNT8, SSU72L5, GPR63, C2orf72, TPTE2, WFDC10B, ACHE, DGKZ, C1QL3, RLN2, ARSI, FBLN7, XCL2, ELOVL7, SLC35F2, CD82, CYP4F8, NAPRT, TSPAN18, LBP, FEZF1, ST8SIA3, MCF2, ASB2, VPS13B, PGCKA1, HP, FCN1, HABP2, DRAXIN, ANK3, GABRR1, PRDM13, TMEM174, EPHA4, TNNT2, RIPPLY2, WNK3, KIF5C, RYR3, MYL1, CXCL12, SLC1A6, SCN3B, UBXN10, RGR, OR6C3, LCP2, SEMG1, MAGEB1, FGF18, MMRN1, SESN3, NKX3-1, GFPT2, CERS4, GRAP2, AQP4, CLIC6, FGFR4, PAX2, SLC52A2, TAT, CLDN8, SLC6A13, TAS1R1, KCTD1, CTLA4, SRSF12, RUBCNL, ACSM4, CITED1, SLC18A2, BTK, RAB6B, NOSTRIN, TREM2, GOLGA8J, DCLK3, SIGLEC7, CXCR1, CALHM6, PDGFRA, SLFN14, OR56B1, CD8B, DNAL4, GFI1, KCNQ3, CHST13, ACSF3, PDE6B, ARMCX2, C10orf53, LDLRAD4, SHANK2, CD40, CR1, RGS16, PKP4, MLXIPL, TAC3, CCL19, VLDLR, MYBPC2, ZNF202, TENM2, KLK15, SMR3B, C22orf42, RGCC, VCAN, PLAGL1, UTP20, UROC1, LRRC15, SLC2A13, SIGLEC8, RNASE12, SEMA5B, RFPL3, MYO10, NRCAM, RHOU, XIRP1, STK32B, RFX4, JAK1, VSTM1, KCNA5, TRPC3, ACTA1, ALDH1A1, KCNJ12, ZSCAN23, PODXL2, LY6E, JHY, TBC1D30, DLGAP4, FMNL1, PROC, NAV3, CCDC33, GCNT3, PROX1, CDHR1, SEC13, GTPBP10, CCKAR, AFP, UBL4B, THBS4, USP30, CRX, PLEKHS1, LGALS16, LRRC9, CYP4V2, OR14L1, PARP10, ASAH2, CD163L1, TRPV6, NNMT, MPP7, ITGA8, MERTK, PPIE, BTBD17, MYF6, MAF, OR7D4, FAM3B, CRLF1, LYSMD2, NTRK1, KHDRBS2, ACSS3, MAP4K5, AP3B2, LYPD1, SALL2, IGFBP3, NOVA2, RAX, NLGN1, FAM184B, SEZ6, CCZ1B, DNAH9, PCGF1, MMEL1, SEMA6B, CD38, MROH7, MEIOC, HGF, NCKAP1L, HEATR1, DAO, NLRP4, GJC3, CYP27C1, DEFB127, MX2, CCL15, MAK, CATSPERB, GGTA1, LHX6, CHIA, RIMS1, SUN5, URAD, GCK, FNDC10, ATP10B, TMEM151A, SLC44A5, OR5H15, TMEM74B, BGN, TPRG1, HS3ST2, COBL, WWOX, LY86, ST6GAL1, P4HA2, MTSS1, NRXN2, LRRC31, EDAR, APOL3, AFM, RAET1L, SNRNP200, SLCO6A1, DCANP1, LRRC30, OTX2, PABPC1L, TMEM272, COL9A2, SLC38A3, CLP1, VASH1, MLLT6, NTSR2, FREM1, IGFBP2, SKOR1, NME6, DYNC1I2, EEF1AKMT3, KCNA10, RASGEF1B, FGFR3, GTF2A1L, GML, BEX2, GJB7, WFDC9, PTPRE, ASIP, SRPRB, COL9A3, MMD2, ANKRD34B, DLX3, PDE4C, PEX10, GAD1, CALD1, CLMN, VTCN1, HBS1L, RGMA, LHFPL5, TTC9, ZKSCAN7, SLC18A1, KCNA3, CFAP46, EBF1, SPATA3, PIK3R5, PDIA6, BAMBI, DLL4, PNMA6E, MMP20, NPHS1, MYLK3, KDM4F, SEPTIN9, UCHL1, CARMIL3, ALDH3B2, FMNL3, CRYGN, DACH1, CNIH2, PTN, OBP2A, RTF2, FGF19, CMTM5, DACT3, CTU1, AQP10, TSLP, INSYN1, OR6C70, TSHB, ITGA9, ZNF12, FBLN5, ACTR10, SIGLEC12, BPIFB3, WSCD2, SLC7A8, PES1, PRPF19, SPMAP2, MUC19, CELF5, MTLN, CAPSL, TP73, SLC26A9, FLVCR2, CACNA1D, HLA-DPA1, AGTR1, SLC6A12, NOS1, ADAMTS5, SACK1D, ENPP6, CAND2, GDAP1, OCA2, HAUS7

Column: pbio.3002038.s006.xlsx-Sheet1-Gene
Caption: to STAU1 for human samples and GAPDH for mouse samples. Primers are reported in **S2 Table**  Table of primer sequences used for RT-qPCR.(XLSX)  Click here for additional data file
Genes (12): GAPDH, STAU1, GPR160, SLITRK4, TNFSF9, PLA2G2A, EGLN3, ATF3, GABRG1, STC1, LIMCH1, SCGB2A1
